Source: Rummagene, which extracts columns of genes from supplementary tables. Genes are given as human symbols even where the study used another organism, and not in the table's order.

Genes (6): GAPDH, RIGI, RPL30, RPL4, RPS13, SDHA
Column: main.nxml--Gene_Symbol
Caption: low pathogenic H1N1 AIV. We then use a set of reference genes (Table 2, **Table 3**)  Primers used in [1]. F denotes the forward primer and R the reverse primer. Annealing temperature (Ta) expressed in °C and length in base pairs (bp)RIG-IMxGAPDHRPL4RPL30RPS13SDHAUBE20

Paper: PMC5998173
